Paper: PMC9362915 (part 8 of 8)
Gene lists read by software from the paper's tables and supplementary files (Rummagene). Names were converted to human gene symbols, whatever the organism studied; row order is not kept.

Column: pone.0272017.s004.xlsx-Day7_-0_2_Bottom-TFRC
Caption: them. A full list of genes for each path is provided in S3 and **S4**  Tables of genes in each path of the Adrb2-/- SMARTS model.(XLSX)  Click here for additional data file
Genes (1062): AAAS, AARSD1, AATF, ABCB7, ABCB8, ABCE1, ABCF1, ABCF2, ABHD17C, ACAA2, ACAT2, ACSL5, ACTB, ACTL6A, ADH5, ADPRH, ADSL, AGPAT5, AHCY, AHSA1, AIMP1, AIMP2, AK2, AK6, AKAP1, ALAD, ALDH18A1, ALDH7A1, ALDOA, ALG3, ALG8, ANAPC1, ANP32B, ANP32E, AP1S1, AP2S1, API5, APIP, APRT, ARHGEF25, ARL3, ARL6IP4, ARL6IP6, ARMC1, ARPC1A, ARPC4, ARPC5L, ASF1A, ASH2L, ATP5F1A, ATP5F1B, ATP5F1C, ATP5IF1, ATP5MC1, ATP5MC3, ATP5ME, ATP5MK, ATP5PB, ATP5PF, ATP5PO, ATPAF2, BAD, BAG2, BAK1, BANF1, BCAP29, BCAT2, BCKDK, BET1, BID, BLMH, BOLA3, BOP1, BRD7, BUB3, BZW2, C1D, C1QBP, CACYBP, CAD, CALM3, CANX, CAPRIN1, CARM1, CARS1, CASP6, CBR4, CBX1, CBX3, CBX5, CBY1, CCDC124, CCDC18, CCDC28B, CCDC38, CCNB1IP1, CCNH, CCT2, CCT3, CCT4, CCT5, CCT6A, CCT7, CCT8, CD200, CDC16, CDC23, CDC25A, CDCA4, CDK2AP1, CDK4, CDT1, CELF1, CENPT, CEP72, CEP78, CEP85, CEP89, CETN3, CFL1, CHCHD1, CHCHD3, CHCHD4, CHCHD6, CHEK2, CIAO2A, CIAPIN1, CIB1, CINP, CISD3, CLHC1, CLNS1A, CLPB, CLPP, CMC2, CMSS1, CNIH1, CNIH4, CNOT9, CNPY2, COA3, COA4, COA8, COMMD1, COMTD1, COPS3, COPS4, COPS5, COPS7B, COPS9, COQ4, COQ5, COQ7, CORO1A, CORO1C, COX19, COX5A, COX5B, COX6B1, COX7A1, COX7A2, COX8A, COXFA4, CPOX, CPPED1, CPT2, CRELD2, CRLS1, CRYZ, CS, CSNK2B, CSRP1, CSTF2, CWC27, CYB5R1, CYC1, CYP20A1, DARS1, DARS2, DBI, DCK, DCPS, DCTD, DCUN1D5, DDB1, DDOST, DDX1, DDX18, DDX20, DDX21, DDX27, DDX39A, DDX39B, DDX56, DEF8, DENR, DERA, DESI1, DHCR24, DHPS, DHRS13, DHRS4, DIS3, DKC1, DLAT, DMWD, DNAJB11, DOC2A, DOHH, DPAGT1, DPY30, DRC4, DRG1, DRG2, DROSHA, DTD1, DTD2, DTYMK, DUS4L, DUSP22, DYNC2I2, DYNLL1, DYNLL2, DYRK3, E2F4, EBI3, EBNA1BP2, EBP, ECD, ECE1, ECHS1, ECSIT, EEF1AKMT1, EEF1AKMT2, EEF1D, EEF1E1, EFCAB11, EFTUD2, EHD2, EIF1AD, EIF1AX, EIF2B1, EIF2B3, EIF2B4, EIF2B5, EIF2S1, EIF3B, EIF3C, EIF3D, EIF3I, EIF3L, EIF4E, EIF4E2, EIF4ENIF1, EIF4G1, EIF4H, EIF5A, EIF6, ELOC, ELOF1, ELP1, ELP5, ELP6, ENDOG, ENKD1, ENO1, ENOPH1, EPRS1, ERGIC1, ERH, ERI1, ERLIN1, ESD, ETFA, ETFB, ETV4, EXOC3L1, EXOSC2, EXOSC3, EXOSC6, EXOSC7, EXOSC8, EXOSC9, FAM111A, FAM162A, FANCL, FARSB, FASN, FASTKD2, FASTKD4, FAU, FBL, FDX1, FEN1, FGFR1OP2, FKBP2, FKBP3, FKBP4, FLNB, FTSJ3, FUBP3, FUNDC2, FXN, G3BP1, GADD45GIP1, GALK1, GALNS, GAR1, GART, GATAD1, GCSH, GEMIN2, GEMIN4, GEMIN5, GEMIN6, GEN1, GET1, GET4, GFER, GFM1, GFM2, GGA2, GINS3, GLRX2, GLRX3, GLRX5, GNL3, GOT2, GPRASP3, GPSM2, GRPEL1, GRSF1, GRWD1, GSS, GSTT2, GTF2F2, GTF2H1, GTF2H3, GTF2H4, GTF2H5, GTF3A, GUSB, GYG1, H2AZ2, HADH, HARS1, HAT1, HAUS1, HAUS7, HAUS8, HCFC1, HDAC2, HDDC2, HDGF, HDLBP, HEATR1, HEATR3, HIKESHI, HINT1, HIRIP3, HMBS, HMGA1, HMGN2, HMOX2, HNRNPA2B1, HNRNPAB, HNRNPM, HNRNPU, HRAS, HSD17B12, HSP90AA1, HSP90AB1, HSPA14, HSPA4, HSPA9, HSPB6, HSPBP1, HSPD1, HSPE1, HTRA2, HUS1, HYOU1, HYPK, IARS1, IDH3A, IFI30, IFT22, IFT57, IL33R, ILF2, ILF3, IMMT, IMPA1, IMPDH2, INO80C, INO80E, INTS10, INTS2, INTS7, IPO11, IPO5, ISYNA1, ITPRIPL1, KARS1, KEAP1, KGD4, KHSRP, KLHDC4, KLHL27, KMT5A, KPNB1, KTI12, KYAT3, L2HGDH, LACC1, LAGE3, LAMTOR5, LAP3, LARS1, LDHA, LHPP, LIAS, LIN9, LMAN1, LMNB2, LONP1, LRP8, LRPPRC, LRRC40, LRRC59, LSM2, LSM3, LSM4, LSM5, LSM6, LYAR, MANF, MARCKSL1, MAST2, MAZ, MCAT, MCM2, MCMBP, MCRIP2, MCTS1, MCUB, MDH1, MDH2, MECR, MED18, MED21, MED9, MEMO1, METAP1, METAP2, METRN, MICU1, MIF, MIPEP, MIX23, MLEC, MLF2, MMACHC, MMADHC, MMD, MMGT1, MMS22L, MMUT, MND1, MOGS, MORF4L2, MPHOSPH6, MPI, MPST, MRE11, MRPL11, MRPL12, MRPL13, MRPL15, MRPL17, MRPL18, MRPL2, MRPL20, MRPL22, MRPL27, MRPL28, MRPL3, MRPL34, MRPL35, MRPL36, MRPL37, MRPL39, MRPL40, MRPL42, MRPL44, MRPL45, MRPL46, MRPL47, MRPL48, MRPL49, MRPL51, MRPL52, MRPL54, MRPL57, MRPL58, MRPS11, MRPS12, MRPS14, MRPS15, MRPS16, MRPS18A, MRPS18C, MRPS2, MRPS21, MRPS22, MRPS27, MRPS28, MRPS31, MRPS35, MRPS5, MRPS7, MRTO4, MSH6, MSL3, MTAP, MTCH1, MTCH2, MTFP1, MTG1, MTHFD1L, MTHFD2, MTMR9, MTO1, MTRF1, MTX2, MYCBP, MYCN, MYG1, NAA10, NAA16, NAA38, NAA50, NAF1, NANS, NAP1L1, NAT10, NCBP1, NCBP2, NDC1, NDE1, NDUFA10, NDUFA11, NDUFA12, NDUFA5, NDUFA8, NDUFA9, NDUFAB1, NDUFAF1, NDUFAF2, NDUFAF6, NDUFB10, NDUFB2, NDUFB4, NDUFB6, NDUFB8, NDUFB9, NDUFC1, NDUFC2, NDUFS4, NDUFS5, NDUFS8, NDUFV1, NDUFV2, NEDD8, NEFH, NELFA, NELFE, NFS1, NFU1, NFYB, NHP2, NIP7, NMD3, NME1, NME2, NME3, NME6, NME7, NMT1, NOA1, NOC4L, NOL10, NOL11, NOL7, NOLC1, NONO, NOP56, NOP58, NPM1, NSDHL, NSUN2, NTHL1, NTMT1, NUCKS1, NUCLEOLIN, NUDC, NUDCD1, NUDCD2, NUDT1, NUDT16L1, NUDT19, NUDT2, NUDT5, NUP107, NUP133, NUP37, NUP43, NUP62, NUP85, NUP93, NUP98, NXT1, OLA1, ORC2, OSTC, OTUD6B, OXCT1, OXNAD1, PA2G4, PABPC4, PAFAH1B3, PAICS, PANX1, PARK7, PARL, PARP1, PBDC1, PCBP1, PCNA, PCSK4, PDAP1, PDCD5, PDIA3, PDIA4, PDIA6, PDK3, PDSS1, PDZD11, PEBP1, PELP1, PET100, PEX7, PFAS, PFDN1, PFDN6, PFKL, PGD, PGK1, PGP, PHB2, PHF10, PHF5A, PHGDH, PIGF, PIN1, PINX1, PITRM1, PKM, PLAA, PLD4, PLRG1, PMM1, PMPCA, PMVK, PNO1, POC1B, POC5, POLA2, POLD1, POLD2, POLDIP2, POLE3, POLH, POLR2B, POLR2E, POLR2F, POLR2G, POLR2H, POLR2I, POLR2J, POLR3K, POMP, POMT1, POP1, POP5, PPA1, PPA2, PPAT, PPID, PPIF, PPIL3, PPM1G, PPP1R7, PPP1R8, PPP5C, PRDX1, PRDX2, PRDX3, PRELID1, PREP, PRKACA, PRKCI, PRMT1, PRMT5, PRMT7, PRPF19, PRPF31, PRPS1, PRPS2, PRR5, PRXL2A, PSMA1, PSMA2, PSMA3, PSMA4, PSMA5, PSMA6, PSMA7, PSMB2, PSMB3, PSMB4, PSMB5, PSMB6, PSMB7, PSMB8, PSMC1, PSMC2, PSMC3, PSMC3IP, PSMC4, PSMC5, PSMD1, PSMD11, PSMD12, PSMD13, PSMD14, PSMD2, PSMD3, PSMD5, PSMD6, PSMD7, PSMD8, PSME3, PSMG1, PSMG2, PSMG3, PSPC1, PTCD3, PTGR1, PTMA, PTPA, PTPRS, PTRH1, PTRH2, PWP1, PYCR3, RABGGTB, RAD1, RAD23A, RAD23B, RAN, RANBP1, RANGAP1, RARS1, RAVER1, RBBP4, RBBP7, RBM14, RBM15, RBM8A, RBMX, RBMXL1, RCC1L, RCC2, RDX, REEP2, REXO2, RFC2, RIDA, RIOX2, RIPK3, RMDN3, RMI2, RNASEH2A, RNF126, RNF26, RNMT, ROMO1, RPA1, RPAP3, RPF2, RPGRIP1, RPIA, RPL26, RPL27, RPL35, RPL37A, RPL41, RPN1, RPP30, RPP40, RPS19BP1, RPS27A, RPS27L, RPS29, RPSA, RRP12, RRP1B, RSL1D1, RTCA, RTN3, RUVBL1, RUVBL2, RWDD1, RWDD2B, RWDD4, RYK, SAC3D1, SAE1, SAMD1, SAMM50, SAR1B, SCAP, SCARB1, SCCPDH, SDHAF3, SDHB, SDHC, SDHD, SEC61B, SEH1L, SEPHS1, SERBP1, SET, SF3A1, SF3A3, SF3B3, SF3B4, SF3B5, SFPQ, SFXN1, SHMT2, SHQ1, SIGMAR1, SIVA1, SKA2, SKIC8, SLC12A2, SLC16A1, SLC1A4, SLC25A39, SLC25A4, SLC25A5, SLC29A1, SLC33A2, SLC35B1, SLC35G1, SLC39A6, SLC7A1, SLC7A5, SLFN12, SLIRP, SLX9, SMARCB1, SMARCC1, SMC1A, SMCO4, SMN1, SMPD4, SNF8, SNRNP25, SNRNP27, SNRNP35, SNRNP40, SNRPA, SNRPA1, SNRPB, SNRPB2, SNRPC, SNRPD1, SNRPD2, SNRPD3, SNRPE, SNRPF, SNRPG, SOD2, SPAG7, SPATA24, SPCS3, SRP19, SRSF1, SRSF9, SSBP1, SSNA1, SSR1, SSR2, SSRP1, SSX2IP, ST13, STARD7, STIP1, STOML2, STRAP, STT3A, SUCLA2, SUCLG1, SUV39H1, SWI5, TADA2A, TAF9, TAMM41, TARDBP, TARS1, TARS2, TARS3, TBC1D7, TBCB, TBL3, TCP1, TDP1, TEN1, TEX9, TFG, THAP12, THG1L, THOC3, THOC6, THOC7, THOP1, THYN1, TIAM1, TIMCC, TIMELESS, TIMM13, TIMM17A, TIMM22, TIMM50, TIMM8B, TIMM9, TKT, TMCO1, TMEM101, TMEM107, TMEM126B, TMEM147, TMEM14C, TMEM242, TMEM256, TMEM258, TMEM70, TMPO, TNNT1, TNP2, TNPO1, TOMM22, TOMM40, TOMM5, TOMM6, TOMM70, TONSL, TOP1MT, TOX2, TPM1, TRAP1, TRAPPC1, TRIM28, TRIM59, TRIM7, TRMT5, TRMT6, TSFM, TSLIG3A, TSPAN6, TSSC4, TTC32, TTLL12, TUBA1B, TUBB, TUBB3, TUBB4B, TUBE1, TUBG1, TUFM, TXNL1, TXNL4A, TXNRD2, U2AF1, U2SURP, UBA1, UBA2, UBA52, UBAP2, UBE2E1, UBE2E3, UBE2L3, UCHL3, UCHL5, UCK2, UHMK1, ULBP1, UMPS, UNG, UQCC2, UQCR10, UQCR11, UQCRB, UQCRC1, UQCRC2, UQCRFS1, UQCRQ, USP39, USP5, UTP11, UTP14A, UTP18, UTP4, UTP6, VAV2, VCP, VDAC1, VDAC2, VDAC3, VEGFB, WARS1, WDR12, WDR18, WDR3, WDR36, WDR43, WDR55, WDR75, XK, XPNPEP1, XRCC5, XRCC6, YARS1, YBX1, YIF1B, YIPF2, YWHAB, YWHAE, YWHAH, ZC3HC1, ZDHHC6, ZMYND19, ZNG1A, ZNHIT1, ZNHIT6, ZNRD2, ZRANB2, ZRANB3, ZWINT

Column: pone.0272017.s004.xlsx-Day7_-0_2_Top-LARS2
Caption: them. A full list of genes for each path is provided in S3 and **S4**  Tables of genes in each path of the Adrb2-/- SMARTS model.(XLSX)  Click here for additional data file
Genes (395): AARS1, AARS2, ABHD14A, ACACA, ACAD9, ACTR3B, ACVR1, ACY1, ADSS2, AGPS, AHCTF1, AKIP1, AKT1, ALAS1, ALDH16A1, ALG6, ALYREF, AMPD2, ANAPC4, ANGPTL2, ANKRD52, AP1S3, APEX2, ARHGAP21, ARHGAP33, ARHGDIA, ARHGDIG, ARHGEF39, ARL1, ARL6, ARMCX4, ASXL1, ATAD2, ATF1, ATG9B, ATP2A2, ATP6V1A, B4GALT2, B9D1, BCL7C, BEX2, BLVRA, BNIP1, BOLA1, BORA, BRCA2, BRCC3, BRIX1, BTBD10, BUD23, BYSL, CADM1, CAMK2N2, CAMP, CAPN12, CAPSL, CASP8AP2, CASS4, CCAR1, CCDC138, CCDC6, CCP110, CDC123, CDC27, CDC34, CDC7, CDK8, CDV3, CEP152, CEP43, CEP76, CEP83, CFAP20, CFAP91, CFB, CHKA, CIDEB, CKAP5, CLCC1, CLIC1, CLTC, CNEP1R1, CNOT6, CNTF, COPS2, COQ3, CORT, CPSF2, CSE1L, CTC1, CTPS1, CUL2, CWC15, CWF19L1, CXCL2, CYP11A1, CYP51A1, DCAF13, DEK, DERL2, DESI2, DGAT2, DHX9, DIPK1B, DLD, DNAJC2, DNMT1, DUSP9, DYNLT2B, DZIP3, EED, EIF2A, EIF2S2, EIF5A2, EIF5B, ELAVL1, EMC8, ENHO, ERCC1, ETAA1, ETF1, EXPH5, FABP5, FAIM, FAM133B, FAM185A, FAM216A, FAM81A, FANCB, FANCD2OS, FANCG, FANCI, FAR2, FBXO45, FDXR, FKBP1A, FOSL1, FSBP, FUS, FZR1, GAS2, GATM, GCFC2, GDE1, GLMN, GMFB, GMPS, GOLT1B, GRHL1, GSPT1, GTF2A2, GTF3C5, GTPBP10, GTSF1, GYPC, HAUS6, HCN2, HDAC6, HMGN5, HNRNPA3, HNRNPC, HNRNPR, HOOK2, HPDL, HPRT1, HSD17B7, HSP90B1, HSPA4L, HTRA4, IGF2BP3, IL1R2, IL6, INTS12, IPO7, IRAK1BP1, ITPA, KATNBL1, KIF20B, KPNA3, LARP1, LARP1B, LARP7, LCTL, LEO1, LHFPL2, LIN54, LMF2, LOXL3, LRFN4, LRRC49, LRWD1, MAGED1, MAGT1, MALSU1, MAOA, MBNL3, MCPH1, MED31, METTL5, MOB1B, MORN2, MORN4, MPZL2, MRPL1, MRPL16, MRPL4, MSTO1, MTREX, MTX1, MYO19, MYO1C, NAA15, NAA20, NAGPA, NAMPT, NARS1, NASP, NDUFAF7, NEK4, NEK6, NETO2, NEURL1B, NHLRC2, NKAIN1, NOP9, NPAT, NPLOC4, NPW, NUP155, NUP160, NUP205, NUP42, NUP54, NUP88, NVL, ODC1, ODF2, ODF2L, ORC6, OSR2, PAOX, PAQR4, PARP2, PAXIP1, PCDHGC4, PDHX, PDZD9, PFDN4, PGRMC1, PHLDB1, PI4K2B, PIDD1, PKIG, PLPP5, PMCH, PMPCB, PNP, POGLUT2, POLD3, PPFIBP1, PPIG, PPIP5K2, PPP2R3C, PRDM5, PRDX4, PRELID2, PRELID3B, PRKCG, PRPF38A, PRPF40A, PSMC6, PTGES3, PTPMT1, PTPN9, PUS10, PUSL1, RABL3, RAD18, RAD21, RAD51C, RAF1, RAPGEF5, RAPSN, RBL1, RBM17, RBMX2, RDM1, RECQL, REEP4, RFWD3, RHEBL1, RIPK4, RNF168, ROGDI, RPA3, RPL39L, RPS6KA6, RTEL1, S100A3, S100A8, SAP30, SARS2, SASS6, SEC13, SELENOI, SH3BP4, SLBP, SLC19A2, SLC25A10, SLC25A3, SLC29A2, SLC35F2, SLC39A8, SLC7A3, SLC9B2, SMARCA5, SMC3, SMS, SPATA7, SPATS2, SQLE, SREK1, SRSF10, SRSF2, SSB, ST6GALNAC4, STARD4, STK35, SUN1, SUPV3L1, SUV39H2, SUZ12, SYNCRIP, TAF11, TBC1D31, TCEAL9, TCERG1, TFAM, TFF1, TG, TGFBI, THOC1, TLCD1, TM9SF3, TMEM138, TMEM183A, TMEM201, TMEM237, TMEM39A, TMEM97, TNFAIP1, TNPO3, TOP1, TOPBP1, TPBG, TRDMT1, TRIM37, TRIM66, TRUB1, TSLIG3B, TSR2, TUBA1C, TUBGCP2, TYW5, UAP1, UBA6, UBXN8, UCHL1, UFSP1, UFSP2, UPK1A, USP1, USP14, USP44, UXS1, VAMP7, VARS1, VBP1, VPS36, WDR31, WDR76, WDR90, WHR1, WNT10B, XPO1, XPOT, XRCC3, XYLB, YDJC, YTHDC2, ZBED3, ZDHHC21, ZMPSTE24, ZNHIT3, ZW10
